Paper: PMC8691090
Source: Rummagene, which extracts columns of genes from supplementary tables. Genes are given as human symbols even where the study used another organism, and not in the table's order.

Column: 12985_2021_Article_1724.nxml--Gene_name
Caption: and the ΔΔCt method. The selected mRNA real-time PCR primers were listed in Table **1**  Real-time PCR primersGAPDHIRF2IFIT1FAM111ARFC3ZIKV NS5ISG15
Genes (6): GAPDH, IFIT1, RFC3, IRF2, ISG15, FAM111A
